Paper: PMC12721901
Gene lists read by software from the paper's tables and supplementary files (Rummagene). Names were converted to human gene symbols, whatever the organism studied; row order is not kept.

Column: jci-136-193162-s317.xlsx-Figure_S14-Unnamed_11
Genes (6): B2M, PSMB10, PSMB8, PSMB9, TAP1, TAP2
